Paper: PMC7602917
Gene lists read by software from the paper's tables and supplementary files (Rummagene). Names were converted to human gene symbols, whatever the organism studied; row order is not kept.

Column: ott-13-10901.nxml--Antibodies
Caption: antibodies that included a broad number of stem cell markers are listed in the **Table 2**  Purified Antibodies About the Stem-Like Cells Centric PanelCD326CK19OV6p53C-MYCMUC1VimentinMetDNMT3BCD13CD24CD34CD44CD45CD47CD54CD90CD104CD133CD166CD274CD325p21AFPALDHH2AZHepPAR-1NANOGLGR5
Genes (21): AFP, ALCAM, ANPEP, CD24, CD274, CD34, CD44, CD47, CDH2, DNMT3B, H2AZ1, ICAM1, ITGB4, KRT19, LGR5, MUC1, NANOG, PROM1, PTPRC, TCEAL1, THY1
